Paper: PMC11809420
Gene lists read by software from the paper's tables and supplementary files (Rummagene). Names were converted to human gene symbols, whatever the organism studied; row order is not kept.

Column: ADVS-12-2409883-s003.xls-PAvsBSA_deg_up-Table_S1_Up-regulated_genes_upon_treatment_with_palmitic_acid_PA_compared_to_BSA_in_TOV-112D_cells
Genes (187): ABCA4, ABCB11, ADAM12, ADAMTS16, ADCY5, AIF1L, AKR1B10, ALDOC, ANGPTL4, ANKRD36C, APOD, AR, ARHGAP23, ART3, ASPH, ATAD3C, AXIN2, B3GALT5, BMP3, C2CD2, CASK, CASP14, CCL2, CCL20, CCN2, CD36, CD38, CD4, CDH5, CEL, CELSR2, CFI, CHRD, CLDN16, CLDN8, CLEC3A, CLK4, CNGA1, CNTNAP3C, COL12A1, CP, CRHR1, CRISP3, CSGALNACT1, CTSO, CYP4F11, CYP4F3, CYP4F8, CYP4Z1, DENND11, DHRS9, DKK1, DOCK8, EBF1, EPHB1, ERMP1, FAT3, FAT4, FGB, FGF13, FGFR3, FSCN2, FUT4, FYB1, GABRE, GALC, GASK1B, GCLC, GLYATL2, GPRIN2, GPX2, GRAMD2A, GRIK3, GRIN2B, GTF2IRD2B, HIPK2, HOXC13, HPGD, ID2, IFITM10, IGFBP3, IKZF2, IL1R1, IQGAP2, ITGA1, ITGAV, ITGB6, IVL, KANK4, KCNK2, KCNQ1, KITLG, KRT23, LIMCH1, LIMD1, LRP2, LRRC32, LYPD1, MAB21L4, MAPK15, MEGF6, MGP, MMP10, MMP7, MUC20, MXRA5, NANOS1, NEBL, NIBAN1, NKPD1, NOTCH3, NRP1, NTN4, NWD1, ODC1, OLFM4, OSBPL7, P2RY11, PAPSS2, PDLIM2, PER2, PGBD2, PGBD5, PHEX, PIK3C2B, PIR, PIWIL4, PLAT, PLCB1, PLCE1, PLEKHS1, PROM1, PRSS27, PTCHD1, PTGER3, PTGS1, PTP4A1, RAB7B, RAPGEF4, RBPMS, RCAN1, RNF207, RORC, S1PR3, SBSPON, SELENOP, SEMA3E, SERPINA3, SHROOM2, SLC16A5, SLC25A21, SLC2A11, SLC2A12, SMIM31, SNED1, SORL1, SPARC, SPINK8, SPP1, SPRY1, SRD5A3, ST3GAL1, ST6GALNAC5, STAT4, STOX1, SYTL2, TACSTD2, TFPI, TFPI2, THRB, TM4SF18, TMEM184A, TNIP3, TNNT2, TRIB2, U2AF1, UBXN10, VTCN1, XKRX, XYLT1, ZDHHC12, ZDHHC15, ZMYND15, ZNF469, ZNF488, ZNF704, ZSCAN31

Column: ADVS-12-2409883-s003.xls-PAvsBSA_deg_up-Unnamed_10
Genes (188): ABCA4, ABCB11, ADAM12, ADAMTS16, ADCY5, AIF1L, AKR1B10, ALDOC, ANGPTL4, ANKRD36C, APOD, AR, ARHGAP23, ART3, ASPH, ATAD3C, AXIN2, B3GALT5, BMP3, C2CD2, CASK, CASP14, CCL2, CCL20, CCN2, CD36, CD38, CD4, CDH5, CEL, CELSR2, CFI, CHRD, CLDN16, CLDN8, CLEC3A, CLK4, CNGA1, CNTNAP3C, COL12A1, CP, CRHR1, CRISP3, CSGALNACT1, CTSO, CYP4F11, CYP4F3, CYP4F8, CYP4Z1, DENND11, DHRS9, DKK1, DOCK8, EBF1, EPHB1, ERMP1, FAT3, FAT4, FGB, FGF13, FGFR3, FSCN2, FUT4, FYB1, GABRE, GALC, GASK1B, GCLC, GLYATL2, GPRIN2, GPX2, GRAMD2A, GRIK3, GRIN2B, GTF2IRD2B, HIPK2, HOXC13, HPGD, ID2, IFITM10, IGFBP3, IKZF2, IL1R1, IQGAP2, ITGA1, ITGAV, ITGB6, IVL, KANK4, KCNK2, KCNQ1, KITLG, KRT23, LIMCH1, LIMD1, LRP2, LRRC32, LYPD1, MAB21L4, MAPK15, MEGF6, MGP, MMP10, MMP7, MT-ND6, MUC20, MXRA5, NANOS1, NEBL, NIBAN1, NKPD1, NOTCH3, NRP1, NTN4, NWD1, ODC1, OLFM4, OSBPL7, P2RY11, PAPSS2, PDLIM2, PER2, PGBD2, PGBD5, PHEX, PIK3C2B, PIR, PIWIL4, PLAT, PLCB1, PLCE1, PLEKHS1, PROM1, PRSS27, PTCHD1, PTGER3, PTGS1, PTP4A1, RAB7B, RAPGEF4, RBPMS, RCAN1, RNF207, RORC, S1PR3, SBSPON, SELENOP, SEMA3E, SERPINA3, SHROOM2, SLC16A5, SLC25A21, SLC2A11, SLC2A12, SMIM31, SNED1, SORL1, SPARC, SPINK8, SPP1, SPRY1, SRD5A3, ST3GAL1, ST6GALNAC5, STAT4, STOX1, SYTL2, TACSTD2, TFPI, TFPI2, THRB, TM4SF18, TMEM184A, TNIP3, TNNT2, TRIB2, U2AF1, UBXN10, VTCN1, XKRX, XYLT1, ZDHHC12, ZDHHC15, ZMYND15, ZNF469, ZNF488, ZNF704, ZSCAN31

Column: ADVS-12-2409883-s003.xls-PAvsBSA_deg_Down-Table_S1_Down-regulated_genes_upon_treatment_with_palmitic_acid_PA_compared_to_BSA_in_TOV-112D_cells
Genes (256): AADACL3, AARD, ABCG1, ACOT4, ACOT7, ACTG2, ADAMTS4, ADAP1, ADGRE1, ADRB2, ALAS1, ALPP, ANKS6, APBB1, APOBEC3C, APOE, APOL1, ARHGAP44, ARID3A, ASPHD2, ATF3, ATG2A, ATOSB, AURKB, AXL, AZGP1, BBC3, BDH1, BLACAT1, BMF, BRSK1, BRSK2, C12orf75, CACNA1G, CAPG, CAVIN2, CBARP, CCDC71L, CCL5, CCNE1, CDA, CDH16, CHAC1, CHST11, CIB2, CNRIP1, COL15A1, COL17A1, CORO6, CREG2, CX3CL1, CYLD, DBF4B, DDIT3, DEF6, DHRS2, DHX58, DISP2, DMKN, DNAJB5, DYRK3, DZIP1L, EID2B, EIF3C, ELFN2, ENHO, EPOR, ESPL1, ETV1, ETV5, ETV7, F2R, FAM171A2, FANCE, FBP1, FBXO43, FGF1, FGF21, FOXD1, FOXD3, FTL, FURIN, GAB2, GAL, GBP4, GBP5, GDF15, GFPT2, GJA5, GNA15, GNE, GPR17, GPR3, GPX8, GRAMD1A, GRB7, GSDME, H1-0, H1-4, H2AC25, H2BC11, HERC5, HERC6, HES7, HLA-B, IDO1, IER3, IFI27, IFI44, IFIH1, IFIT1, IFIT2, IFIT3, IGFBP6, IL1R2, IL20, IL22RA1, IRF2, IRF7, ISG15, ISG20, ITGA5, KCNJ12, KCNV1, KDM4D, KIF21B, KIF3C, KLF4, KLHDC7B, KLK1, LARP6, LIMS2, LMO4, LRRC4B, MAFB, MAP3K3, MARCHF9, MATCAP2, MATK, MFSD2A, MICA, MICB, MMP13, MMP14, MNX1, MPV17L2, MTARC2, MYCL, MYH16, NEURL3, NFE2L3, NKX6-1, NLRC5, OAS2, OAS3, OASL, OLFML3, OLIG2, OPTN, OSBPL6, OVOL2, PARP10, PARP8, PDCD1LG2, PGF, PHF21A, PHLDB3, PLCD3, PLCH1, PLEK2, PLEKHH1, PLK3, PMP22, PPM1K, PRDM1, PRDM8, PRR15, PXDN, PXK, RAB36, RAB3B, RAB3IL1, RAD54L, RAET1L, RASSF5, RCOR2, RHEBL1, RIGI, RILPL2, RIMS2, RNF144A, ROBO3, ROBO4, RPS6KA2, RSAD2, RTN4RL2, RTP4, RUNX2, SAMHD1, SAT1, SBK1, SCG5, SDR16C5, SECTM1, SESN2, SGK1, SH2B3, SH2D3C, SHC2, SHFL, SLC15A3, SLC16A13, SLC35F3, SLCO4A1, SLIT2, SMIM3, SOX11, SP110, SP5, ST3GAL2, STAT1, STC2, STPG1, SYDE1, SYNE3, TAP1, TCIM, TEDC2, TLR2, TMCC2, TMEM121, TOGARAM2, TP63, TPST1, TRANK1, TRIB3, TRIM69, TRIM8, TRPV2, TRPV4, TSC22D3, TXNIP, UAP1L1, UBA7, UBE2L6, USP18, VEGFC, VILL, VIM, VPS37D, WDR62, WNT4, WNT6, ZC3H12A, ZNF114, ZNF444

Column: ADVS-12-2409883-s003.xls-PAvsBSA_deg_Down-Unnamed_10
Genes (254): AADACL3, AARD, ABCG1, ACOT4, ACOT7, ACTG2, ADAMTS4, ADAP1, ADGRE1, ADRB2, ALAS1, ALPP, ANKS6, APBB1, APOBEC3C, APOE, APOL1, ARHGAP44, ARID3A, ASPHD2, ATF3, ATG2A, ATOSB, AURKB, AXL, AZGP1, BBC3, BDH1, BLACAT1, BMF, BRSK1, BRSK2, C12orf75, CACNA1G, CAPG, CAVIN2, CBARP, CCDC71L, CCL5, CCNE1, CDA, CDH16, CHAC1, CHST11, CIB2, CNRIP1, COL15A1, COL17A1, CORO6, CREG2, CX3CL1, CYLD, DBF4B, DDIT3, DEF6, DHRS2, DHX58, DISP2, DMKN, DNAJB5, DYRK3, DZIP1L, EID2B, EIF3C, ELFN2, ENHO, EPOR, ESPL1, ETV1, ETV5, ETV7, F2R, FAM171A2, FANCE, FBP1, FBXO43, FGF1, FGF21, FOXD1, FOXD3, FTL, FURIN, GAB2, GAL, GBP4, GBP5, GDF15, GFPT2, GJA5, GNA15, GNE, GPR17, GPR3, GPX8, GRAMD1A, GRB7, GSDME, H1-0, H1-4, H2AC25, H2BC11, HERC5, HERC6, HES7, HLA-B, IDO1, IER3, IFI27, IFI44, IFIH1, IFIT1, IFIT2, IFIT3, IGFBP6, IL1R2, IL20, IL22RA1, IRF2, IRF7, ISG15, ISG20, ITGA5, KCNJ12, KCNV1, KDM4D, KIF21B, KIF3C, KLF4, KLHDC7B, KLK1, LARP6, LIMS2, LMO4, LRRC4B, MAFB, MAP3K3, MATCAP2, MATK, MFSD2A, MICA, MICB, MMP13, MMP14, MNX1, MPV17L2, MYCL, MYH16, NEURL3, NFE2L3, NKX6-1, NLRC5, OAS2, OAS3, OASL, OLFML3, OLIG2, OPTN, OSBPL6, OVOL2, PARP10, PARP8, PDCD1LG2, PGF, PHF21A, PHLDB3, PLCD3, PLCH1, PLEK2, PLEKHH1, PLK3, PMP22, PPM1K, PRDM1, PRDM8, PRR15, PXDN, PXK, RAB36, RAB3B, RAB3IL1, RAD54L, RAET1L, RASSF5, RCOR2, RHEBL1, RIGI, RILPL2, RIMS2, RNF144A, ROBO3, ROBO4, RPS6KA2, RSAD2, RTN4RL2, RTP4, RUNX2, SAMHD1, SAT1, SBK1, SCG5, SDR16C5, SECTM1, SESN2, SGK1, SH2B3, SH2D3C, SHC2, SHFL, SLC15A3, SLC16A13, SLC35F3, SLCO4A1, SLIT2, SMIM3, SOX11, SP110, SP5, ST3GAL2, STAT1, STC2, STPG1, SYDE1, SYNE3, TAP1, TCIM, TEDC2, TLR2, TMCC2, TMEM121, TOGARAM2, TP63, TPST1, TRANK1, TRIB3, TRIM69, TRIM8, TRPV2, TRPV4, TSC22D3, TXNIP, UAP1L1, UBA7, UBE2L6, USP18, VEGFC, VILL, VIM, VPS37D, WDR62, WNT4, WNT6, ZC3H12A, ZNF114, ZNF444

Column: ADVS-12-2409883-s004.xls-Down-Table_S2_Down-regulated_genes_upon_knockdown_of_ZDHHC15_compared_to_control_in_TOV-112D_cells; ADVS-12-2409883-s004.xls-Down-Unnamed_1
Genes (415): ACRV1, ACTA1, ACTA2, ACTN3, ADCY10, AEN, AIFM3, AK8, AKIRIN2, ALB, ALLC, ALPK2, AMY2B, ANKRD1, ANKRD24, ANKRD34A, ANO2, ANPEP, AOC2, AOC3, APOE, ARHGAP25, ARHGAP28, ARHGEF33, ARHGEF37, ARL9, ARPC4-TTLL3, ARRDC3, ASGR1, ATP2A1, ATP6V0C, BAAT, BAG3, BEST2, BHLHE40, BIRC3, BST1, BTC, BTK, C19orf18, C1QTNF4, C1S, C1orf116, C1orf162, C2, C3orf38, C9orf152, CA14, CALCR, CASS4, CATSPERG, CCDC116, CCDC170, CCDC62, CCN2, CCNA1, CCNP, CCT6B, CD14, CD200R1, CD38, CD74, CFAP43, CFAP57, CFP, CGAS, CHD2, CHRNA10, CMYA5, CNBD2, COL20A1, COPZ2, CPNE5, CREBRF, CSNK1G1, CTSS, CX3CR1, CYP1B1, CYP27A1, DCAF4L1, DCDC1, DDX60, DGKI, DIO2, DLG2, DLX2, DMGDH, DNAAF1, DNAH12, DNAH7, DNAI3, DNAI4, DNAJB1, DPYS, DRC11L, DRC5, DUSP19, DYSF, ECM1, EFCAB6, EGR1, EGR3, ELAPOR1, ELAVL3, ELOVL3, EPC1, EPHB3, ETV1, ETV4, ETV5, FAM53A, FBXO36, FBXW10, FCAMR, FERMT3, FERRY3, FGF18, FGF7, FHDC1, FILIP1L, FLACC1, FNDC7, FOS, FOSB, FOSL1, FOXJ1, FRMD3, FUT3, GABRR2, GAL3ST1, GALR2, GCM1, GCNA, GDNF, GFRA3, GLIPR1, GLIS1, GOLGA6A, GOLGA6B, GOLGA6C, GPR83, GRB7, GRIK5, GRIN2C, GSG1L, GUCA1B, H2BC5, HBEGF, HESX1, HMOX1, HOXC13, HSPA1A, HSPA1B, HSPA6, HYPK, ID1, ID2, ID3, IDI1, IFIT2, IFITM10, IL16, IL17F, IL17RE, INPP4B, INSIG1, INTS6, IPCEF1, IQCH, IQCN, IQUB, IRAK3, IRF5, ISG20, ITGA10, ITGAM, KCND1, KIAA0825, KIF24, KIF6, KLF10, KLHL14, KLHL33, KLK14, LCA5, LCT, LDHAL6B, LHX3, LIAT1, LIF, LINC02798, LNP1, LOC102724428, LOC112694756, LRGUK, LRIT3, LRRC17, LRRC66, LSMEM1, LTA, LTBP2, LVRN, LY6G5C, MAB21L3, MAFF, MAGED4B, MAMDC4, MAML3, MATR3, MCF2, MEP1B, MGAM, MGAM2, MMP14, MOBP, MPIG6B, MRC1, MSH4, MSMO1, MTTP, MUC4, MVP, MYH15, MYO1H, N4BP2L1, NAB2, NCALD, NCAN, NCF1, NEB, NEK10, NEK11, NEXN, NFATC2, NHLH1, NLRP14, NPAS3, NPC1L1, NPR3, NR4A3, NR5A1, NSUN6, NUTM2B, NUTM2E, NWD1, OBI1, ODF4, OVGP1, P2RX2, PANO1, PAPPA2, PARP10, PARP12, PCF11, PEX5L, PIBF1, PIGR, PIWIL2, PKD1L1, PKD1L3, PLAC8L1, PLCD1, PLEK, PLEKHA6, PLIN1, PLK2, PLK3, PNLDC1, PNPLA7, POMZP3, POPDC2, PPEF2, PPM1D, PPP2R2A, PRDM1, PTAFR, PTCHD4, PTGER3, PTGS1, PWWP3B, PYGM, PYY, RASA4B, RASD2, RASGRP3, RASSF2, RBBP6, RBMS3, RDH12, REELD1, RGS5, RIMS2, RIN1, RLF, RNF183, RNF224, RSPH10B, RSRC2, RYR1, SBSN, SCAND3, SCG2, SCN11A, SELPLG, SEMA3A, SEMA3B, SERPINE3, SGK1, SH3BP1, SHISA4, SKIDA1, SKIL, SLC16A3, SLC17A8, SLC22A1, SLC2A5, SLC43A2, SLC49A3, SLC6A12, SLC6A13, SLC6A20, SLC7A9, SLF1, SLFN5, SMAD7, SNAI1, SNCAIP, SORBS2, SOX30, SOX5, SOX9, SPDYE18, SPMIP6, SPNS2, SPOCK1, SPOCK2, SPRED1, SPRED2, SPRED3, SPRY4, SRGAP3, SSUH2, ST8SIA5, TAF7L, TAT, TBX15, TBX4, TEKT2, TF, TG, THAP10, THAP2, TIAM2, TIGD6, TINCR, TIPARP, TMEM119, TMEM128, TMEM232, TMEM236, TMEM31, TNN, TNXB, TOB2, TP53INP1, TTC24, TYW1B, UBL4B, UBOX5, VSX2, WAS, WDR31, WDR93, WFIKKN1, WFIKKN2, WNK4, XKR7, YAP1, ZACN, ZBTB2, ZC3H11D, ZC3H4, ZC3H6, ZDHHC15, ZFP2, ZIK1, ZNF14, ZNF211, ZNF25, ZNF333, ZNF418, ZNF425, ZNF432, ZNF439, ZNF441, ZNF461, ZNF474, ZNF543, ZNF547, ZNF57, ZNF585A, ZNF596, ZNF615, ZNF627, ZNF654, ZNF699, ZNF721, ZNF724, ZNF766, ZNF79, ZNF850, ZNF888, ZSCAN10, ZSCAN5A, ZSWIM4

Column: ADVS-12-2409883-s004.xls-Up-Table_S2_Up-regulated_genes_upon_knockdown_of_ZDHHC15_compared_to_control_in_TOV-112D_cells; ADVS-12-2409883-s004.xls-Up-Unnamed_1
Genes (91): ABRAXAS1, ANOS1, ARSD, ASB11, ASB16, ASPHD1, BAIAP3, BSPRY, C1orf53, C2orf15, CAMK2N2, CATSPERE, CCN3, CCNB3, CDH11, CEACAM19, CIRBP, COLQ, CR2, CTF1, CTNND2, CYP4X1, DAB1, DCAF8L1, DCDC2B, DNAAF3, DNER, DQX1, EBF4, EFNA4, EMP3, EPHA10, FGD3, FRAT1, FRMD1, GABRQ, H2AC25, HLA-DOA, HRK, HSD17B8, HSPB8, IL6R, INHBC, KCNK12, KCNS3, L1CAM, LENG9, LETMD1, LRATD1, LRRC73, LURAP1L, LZTS3, MAFA, MAMLD1, MAMSTR, MAPK15, NDRG4, NOA1, NUDT8, OLFM1, ONECUT3, PIGZ, PLEKHG4B, PPL, PRXL2C, PSG4, RASL10A, RPS28, RPS6KL1, RPUSD4, SCARA5, SCART1, SETD6, SH2D3C, SLC2A4, SMIM11, SNX22, SOX11, SYTL5, TCEAL7, TESK2, TEX19, THBS2, THG1L, TLCD1, TMEM132B, TMEM256, TSACC, ZBTB42, ZNF33B, ZNF581

Column: ADVS-12-2409883-s001.xls-down-Table_S3_down-regulated_genes_upon_knockdown_of_ZDHHC15_compared_to_control_in_HCC1954_cells
Genes (311): ABHD8, ACTG2, ADAMTS1, ADAMTS17, ADAMTS6, ADAMTSL4, ADD2, ALDH1B1, ALOXE3, ALPP, ANGPTL4, ANKRD1, ANKRD2, ANKS6, ANOS1, APOLD1, ARC, ASTN1, ATF3, ATF4, AURKA, AXL, BAD, BCL2L1, BICC1, BRMS1, C11orf68, C2orf76, CALB1, CCDC85B, CCDC85C, CCDC86, CCN1, CCN2, CCNB1, CCND1, CD177, CDC20, CDH8, CDKN3, CDR2, CENPA, CFD, CHAC1, CKS2, CLCF1, CLDN3, CLIC3, CLTB, CMTM4, CNGB1, CNRIP1, CNTN1, COL15A1, COMMD6, COTL1, COX7B2, CPA4, CREB5, CRIP2, CSF1R, CSKMT, CSRNP1, CSRP1, CSRP2, CST6, CTH, CTSZ, CTXN1, CYGB, DDB2, DEPDC1, DGAT2, DKK1, DLL3, DMKN, DNAAF3, DNAJC6, DPH2, DPH5, DUSP1, DUSP14, DVL1, EBPL, EDN1, EFHD1, EIF5A2, ELAVL2, EPHB6, ERRFI1, ESAM, EZR, F2R, FAM53A, FAR2, FCHO1, FGD3, FGF1, FHL2, FJX1, FOSL1, FRMD6, FSCN1, FST, FSTL3, FYN, GADD45A, GADD45B, GATA6, GEM, GJA5, GJB3, GJC2, GPHRB, GPR176, GPR63, GPRC5A, GPX1, GRK5, H1-0, H2AC8, H2BC11, HES2, HES7, HLX, HMGA2, HPF1, HSPA6, HSPB8, ID3, IDS, IER3, IGF2BP2, IGFBP5, IKZF3, IL11, IL1R2, IL24, IL33R, INHA, INHBB, INSL4, IQCJ-SCHIP1, IRS2, ISYNA1, KCNK5, KIF20A, KISS1, KLF6, KRT14, KRT16, KRT17, KRT18, KRT34, KRT7, KRT75, KRT8, KRT80, KRT81, KRT9, KRTAP1-5, KRTAP19-5, KRTAP2-3, KRTAP2-4, KRTAP20-2, KRTAP6-1, LAMA2, LARP6, LGALS1, LGALSL, LMCD1, LYPD5, MAFF, MAL2, MAOA, MARVELD1, MATN4, MB21D2, MED19, METTL5, MEX3B, MICOS10, MIEF2, MISP, MRPS24, MSRB3, MYCL, MYEOV, MYO7B, NAGK, NANOS1, NEK2, NEK7, NGF, NKX2-8, NLRP1, NLRP3, NMNAT2, NMU, NOCT, NOG, NPAS1, NUAK2, NUS1, ODC1, OLFML3, OLR1, OXTR, PACSIN3, PAQR5, PARD6A, PDGFB, PDLIM2, PDLIM7, PIF1, PIGBOS1, PIMREG, PKIG, PLA2G2F, PLCXD2, PLCXD3, PLK1, PNPLA4, POLR1G, POMZP3, PPP1R14B, PPP1R15A, PRPS1, PRR11, PSEN2, PSG5, PSTK, PTGER4, PTTG1, PWP2, RAB32, RAB3B, RABEPK, RAET1G, RASSF1, RDX, RGS10, RGS16, RHOB, RHOF, RNF223, RPS19BP1, RPS2, RPS26, RRP9, RUMY2, SARS2, SCN9A, SEMA7A, SERPINE1, SH2B2, SH3GL2, SH3RF2, SHISA2, SLC13A3, SLC20A2, SLC35F3, SLC39A13, SLC39A4, SNAPC2, SOCS2, SOX8, SPANXN3, STAC, SYNGR3, SYT14, TAGLN, TESMIN, TGFA, TGFB2, TGFBR1, THBS1, TMEM156, TMEM158, TMEM191C, TMEM256, TNFAIP3, TNFRSF10D, TNFRSF19, TPM1, TREX2, TRMT61A, TRNP1, TSSC4, TUFT1, UBE2S, UBL3, ULK4, UPP1, UQCC3, VGF, VGLL1, VIM, WDR18, WNK4, YDJC, ZDHHC15, ZDHHC24, ZFP57, ZNF165, ZNF185, ZNF300, ZNF45, ZNF699, ZNRD2, ZSCAN5A

Column: ADVS-12-2409883-s001.xls-down-Unnamed_10
Genes (310): ABHD8, ACTG2, ADAMTS1, ADAMTS17, ADAMTS6, ADAMTSL4, ADD2, ALDH1B1, ALOXE3, ALPP, ANGPTL4, ANKRD1, ANKRD2, ANKS6, ANOS1, APOLD1, ARC, ASTN1, ATF3, ATF4, AURKA, AXL, BAD, BCL2L1, BICC1, BRMS1, C11orf68, C2orf76, CALB1, CCDC85B, CCDC85C, CCDC86, CCN1, CCN2, CCNB1, CCND1, CD177, CDC20, CDH8, CDKN3, CDR2, CENPA, CFD, CHAC1, CKS2, CLCF1, CLDN3, CLIC3, CLTB, CMTM4, CNGB1, CNRIP1, CNTN1, COL15A1, COMMD6, COTL1, COX7B2, CPA4, CREB5, CRIP2, CSF1R, CSKMT, CSRNP1, CSRP1, CSRP2, CST6, CTH, CTSZ, CTXN1, CYGB, DDB2, DEPDC1, DGAT2, DKK1, DLL3, DMKN, DNAAF3, DNAJC6, DPH2, DPH5, DUSP1, DUSP14, DVL1, EBPL, EDN1, EFHD1, EIF5A2, ELAVL2, EPHB6, ERRFI1, ESAM, EZR, F2R, FAM53A, FAR2, FCHO1, FGD3, FGF1, FHL2, FJX1, FOSL1, FRMD6, FSCN1, FST, FSTL3, FYN, GADD45A, GADD45B, GATA6, GEM, GJA5, GJB3, GJC2, GPHRB, GPR176, GPR63, GPRC5A, GPX1, GRK5, H1-0, H2AC8, H2BC11, HES2, HES7, HLX, HMGA2, HPF1, HSPA6, HSPB8, ID3, IDS, IER3, IGF2BP2, IGFBP5, IKZF3, IL11, IL1R2, IL24, IL33R, INHA, INHBB, INSL4, IQCJ-SCHIP1, IRS2, ISYNA1, KCNK5, KIF20A, KISS1, KLF6, KRT14, KRT16, KRT17, KRT18, KRT34, KRT7, KRT75, KRT8, KRT80, KRT81, KRT9, KRTAP1-5, KRTAP19-5, KRTAP2-3, KRTAP2-4, KRTAP20-2, KRTAP6-1, LAMA2, LARP6, LGALS1, LGALSL, LMCD1, LYPD5, MAFF, MAL2, MAOA, MARVELD1, MATN4, MB21D2, MED19, METTL5, MEX3B, MICOS10, MIEF2, MISP, MRPS24, MSRB3, MYCL, MYEOV, MYO7B, NAGK, NANOS1, NEK2, NEK7, NGF, NKX2-8, NLRP1, NLRP3, NMNAT2, NMU, NOCT, NOG, NPAS1, NUAK2, NUS1, ODC1, OLFML3, OLR1, OXTR, PACSIN3, PAQR5, PARD6A, PDGFB, PDLIM2, PDLIM7, PIF1, PIGBOS1, PIMREG, PKIG, PLA2G2F, PLCXD2, PLCXD3, PLK1, PNPLA4, POLR1G, POMZP3, PPP1R14B, PPP1R15A, PRPS1, PRR11, PSEN2, PSG5, PSTK, PTGER4, PTTG1, PWP2, RAB32, RAB3B, RABEPK, RAET1G, RASSF1, RDX, RGS10, RGS16, RHOB, RHOF, RNF223, RPS19BP1, RPS2, RPS26, RRP9, RUMY2, SARS2, SCN9A, SEMA7A, SERPINE1, SH2B2, SH3GL2, SH3RF2, SHISA2, SLC13A3, SLC20A2, SLC35F3, SLC39A13, SLC39A4, SNAPC2, SOCS2, SOX8, SPANXN3, STAC, SYNGR3, SYT14, TAGLN, TESMIN, TGFA, TGFB2, TGFBR1, THBS1, TMEM156, TMEM158, TMEM191C, TMEM256, TNFAIP3, TNFRSF10D, TNFRSF19, TPM1, TREX2, TRMT61A, TRNP1, TSSC4, TUFT1, UBE2S, UBL3, ULK4, UPP1, UQCC3, VGF, VGLL1, WDR18, WNK4, YDJC, ZDHHC15, ZDHHC24, ZFP57, ZNF165, ZNF185, ZNF300, ZNF45, ZNF699, ZNRD2, ZSCAN5A

Column: ADVS-12-2409883-s001.xls-UP-Table_S3_UP-regulated_genes_upon_knockdown_of_ZDHHC15_compared_to_control_in_HCC1954_cells
Genes (742): ABCA1, ABCA12, ABCA13, ABCB11, ABCC2, ABCC3, ACACA, ACE2, ACSL5, ACTR3C, ADAM22, ADAMTS10, ADAMTS4, ADAMTSL3, ADAR, ADD3, ADGRE1, ADGRF5, ADGRV1, ADORA1, ADRB1, AGR2, AIM2, AKAP6, AKAP9, AKR1B1, AKR1B10, AKR1B15, AKR1C1, AKR1C2, AKR1C3, ALDH1A1, ALDH3B2, ALDOC, ALPK3, AMOT, AMPD3, ANKFY1, ANKRD26, ANKRD35, ANKRD36, ANKRD36B, ANKRD36C, APAF1, APOBEC3F, APOL1, APOL2, APOL3, APOL6, AR, ARFGEF3, ARHGAP23, ARHGAP32, ARHGEF10L, ARHGEF38, ARHGEF9, ARRDC3, ART3, ASB2, ASS1, ATOSA, ATP10A, ATP10B, ATP10D, ATP7A, AUTS2, AVIL, AWAT2, AXIN2, AZGP1, B3GALT5, B3GNT3, BAHCC1, BATF2, BBOX1, BCL11B, BCL2L14, BCL3, BDH2, BHLHE41, BICRA, BIRC6, BMF, BMP3, BPIFA1, BPIFB1, BRCA2, BST2, BTBD8, BTC, BTN3A1, BTN3A2, BTN3A3, C11orf86, C1QTNF1, C1R, C1RL, C1S, C3, C3orf62, C4A, C4B, C4orf33, C5, C6orf58, CA9, CACNA1G, CADPS2, CAMK1D, CARD16, CASP1, CASP10, CASP14, CATSPER2, CATSPERB, CCDC194, CCL2, CCL20, CCL22, CCL3, CCL5, CCL8, CCNE2, CD34, CD74, CEACAM1, CEACAM5, CEACAM6, CEP295, CEP350, CETP, CFAP44, CFB, CFH, CFI, CGNL1, CHD5, CHD6, CHD7, CHI3L1, CHI3L2, CIITA, CILK1, CITED4, CKAP4, CKMT1B, CLCA2, CLEC2D, CLEC7A, CMBL, CMPK2, CNR1, COL4A1, CORO2A, COXFA4L3, CP, CPAMD8, CPB1, CPD, CPXM1, CRYBG3, CSF1, CSF3, CSTA, CTSS, CXCL10, CXCL11, CXCL17, CXCL5, CXCL9, CXXC5, CYBRD1, CYP24A1, CYP26A1, CYP26B1, CYP2F1, CYP39A1, CYP3A5, CYP4B1, CYP4F11, CYP4F12, CYP4F3, DCHS2, DDIT4, DDX60, DDX60L, DEFB4A, DENND11, DENND2B, DENND2D, DENND4C, DEPP1, DGKH, DHRS9, DHX58, DMBT1, DMXL2, DNAJC3, DNER, DNM1, DOC2A, DOCK8, DOP1A, DPP4, DPYD, DRAM1, DST, DTX3L, DYNC2H1, EBF4, EBI3, EDARADD, EEIG1, EGF, EGLN3, EIF2AK2, EML5, ENPP5, ENTPD3, ENTPD7, EPB41L4A, EPDR1, EPG5, EPHB3, ERAP1, ERAP2, ERV3-1, ESD, ESR1, ETV7, EXOC3L4, FAM131B, FAM13A, FAM222B, FAM43A, FAM9C, FAT2, FBLIM1, FBLN5, FBXO32, FCGBP, FCRL2, FER1L6, FHDC1, FLRT3, FOXF1, FOXO6, FUT4, FXYD3, FYB1, GABBR2, GABRE, GAREM1, GAS2L2, GASK1B, GBP1, GBP2, GBP3, GBP4, GBP5, GCLC, GCLM, GCNT1, GFPT2, GGT1, GIMAP2, GLDN, GLRX, GMPR, GNA15, GNAO1, GPC4, GPNMB, GPR137C, GPX2, GRIK3, GRM4, GSTA4, GXYLT2, H4C16, HAPLN3, HAS3, HCAR1, HCAR2, HCAR3, HECTD4, HELZ2, HEPHL1, HERC1, HERC5, HERC6, HIPK2, HLA-DMA, HLA-DRA, HLA-F, HPGD, HSD17B4, HSH2D, HSPG2, HUWE1, HYAL4, HYCC2, ICA1L, ICOSLG, ID1, IDH1, IDO1, IFI16, IFI27, IFI35, IFI44, IFI44L, IFI6, IFIH1, IFIT1, IFIT2, IFIT3, IFIT5, IFITM1, IFITM3, IFNGR2, IFNLR1, IFT172, IKZF2, IL17C, IL19, IL1B, IL36G, IL4I1, INPP1, INSR, IQGAP2, IRAK2, IRF2, IRF7, IRF8, IRF9, ISG15, ISG20, ITGAL, ITGB6, ITPR2, JAK2, JMY, KCNK10, KCNK3, KDM7A, KIAA1217, KLF9, KLHDC7A, KLHDC7B, KLHL38, KMO, KMT2C, KMT2D, KMT2E, KRT6B, KSR1, KY, KYNU, LAMP3, LAP3, LBP, LGALS3BP, LGALS8, LGALS9, LIFR, LIPA, LIPE, LMAN1, LMO2, LNPEP, LOC102723996, LOC122539214, LOC400499, LPAR3, LRG1, LRIG3, LRRC55, LRRN1, LXN, MAF, MAN1A1, MANSC1, MAP2, MAP3K5, MAPK8IP2, MARF1, MCC, MCF2L2, MDGA1, MDK, MEFV, MEIS2, MGAT4A, MGP, MIA2, MILR1, MLKL, MMP1, MMP13, MMP7, MOB3C, MOV10, MR1, MRGPRX3, MTHFR, MUC1, MUC15, MUC16, MUC20, MX2, MXRA5, MYCBP2, MYLIP, MYO18A, MYO5C, N4BP1, NAPB, NCF4, NCOA2, NDRG1, NECAB1, NEXN, NHLRC3, NIBAN1, NLRC5, NOD2, NOL4L, NOS2, NOS3, NR6A1, NRG2, NRN1, NRP2, NUCB2, NUP210, OAS1, OAS2, OAS3, OASL, OLFM1, OLFM4, OLFML2A, ONECUT2, OR2I1, PADI1, PADI2, PAEP, PALMD, PANX2, PARP10, PARP12, PARP14, PARP4, PARP8, PARP9, PASK, PATL2, PCED1B, PCMTD1, PCSK6, PDE4B, PDE7A, PDZD2, PECAM1, PER2, PFKFB4, PGD, PGLYRP4, PHF11, PI3, PIGR, PIGZ, PIK3AP1, PIK3R1, PIK3R3, PIKFYVE, PIP, PIP5K1B, PIR, PIWIL4, PKDCC, PLA2G4A, PLAAT2, PLAAT4, PLAT, PLB1, PLD1, PLEKHA4, PLEKHH1, PLEKHS1, PLPP3, PLSCR1, PML, PNPT1, PPARGC1B, PPFIA4, PPM1K, PRICKLE2, PRLR, PROM1, PRR15, PSMA6, PSMB10, PSMB8, PSMB9, PSME2, PSTPIP2, PTGS2, PUS10, RALGAPA2, RAPGEF3, RAPGEF5, RAPH1, RARRES1, RASGRP3, RASL11A, RASSF6, RBM43, REC8, REL, RESF1, RET, RGL1, RGS3, RHBDL3, RHCG, RIGI, RIPOR2, RIT1, RNASE1, RNASEL, RNF152, RNF213, RNF24, RNFT1, RPGRIP1, RPH3AL, RPS6KA2, RPS6KA3, RSAD2, RTP4, S100A12, S100A3, S100A7, S100A7A, S100A8, S100A9, S1PR5, SAA2, SACK1A, SACK1B, SAMD9, SAMD9L, SAMHD1, SASH1, SCARA3, SCARB2, SCD, SCNN1A, SCPEP1, SDCBP, SDCBP2, SEC24D, SECTM1, SEL1L3, SELENBP1, SELL, SEMA3C, SEMA4B, SERPINA3, SERPINA5, SERPINB13, SERPINB3, SERPINB4, SERPINB7, SERPINE2, SERPING1, SETD1B, SETX, SH3BP2, SHFL, SHROOM2, SIDT1, SLC11A2, SLC15A3, SLC16A14, SLC25A28, SLC28A3, SLC39A8, SLC43A2, SLC4A11, SLC6A14, SLC7A11, SLFN11, SLFN5, SMAD6, SMCHD1, SMN1, SMPX, SMTNL1, SNED1, SNN, SORBS1, SOX18, SOX2, SP100, SP110, SPEN, SPP1, SPRR1A, SPRR1B, SPRR2A, SPRR2D, SPRR2E, SPRY1, SPRY3, SPTBN5, SPTSSA, SQOR, SRCIN1, SRD5A3, SREBF1, STARD4, STAT1, STAT2, STAT4, STAT5A, STC1, STEAP1, STOM, STRA6, STS, SULT1A1, SULT1A2, SYNE2, SYNJ1, SYNPO2, SYT12, SYTL3, TAP1, TAPBP, TAPBPL, TBX3, TC2N, TCAF2, TCN1, TDRD7, TENT5A, TET1, TET2, TFAP2B, THSD1, TJP3, TLR2, TLR3, TM4SF18, TMC4, TMC5, TMEM140, TMEM144, TMEM171, TMEM229B, TMEM62, TMEM74B, TMEM8B, TMEM92, TMOD1, TMPRSS2, TMPRSS4, TNC, TNFAIP6, TNFRSF11A, TNFSF10, TNFSF13, TNIP3, TNS1, TP73, TRANK1, TREML4, TRERF1, TRIB2, TRIL, TRIM14, TRIM21, TRIM22, TRIM31, TRIM36, TRIM38, TRIM5, TRIM56, TRIM69, TRPA1, TRPS1, TSPAN12, TTC39B, TTLL4, TWIST2, UBA7, UBE2L6, UGT1A1, UGT1A10, UGT1A7, UNC5B, USP18, VAV3, VLDLR, VNN2, VPS13A, VPS13C, VPS13D, WARS1, WDR72, WNK2, WNT4, XAF1, XDH, XRN1, ZBP1, ZC3HAV1, ZCCHC2, ZDBF2, ZFHX2, ZFYVE26, ZMIZ1, ZNF100, ZNF107, ZNF138, ZNF22, ZNF385A, ZNF440, ZNF467, ZNF469, ZNF503, ZNF516, ZNF618, ZNF680, ZNF736, ZNF792, ZNF827, ZNFX1

Column: ADVS-12-2409883-s001.xls-UP-Unnamed_10
Genes (743): ABCA1, ABCA12, ABCA13, ABCB11, ABCC2, ABCC3, ACACA, ACE2, ACSL5, ACTR3C, ADAM22, ADAMTS10, ADAMTS4, ADAMTSL3, ADAR, ADD3, ADGRE1, ADGRF5, ADGRV1, ADORA1, ADRB1, AGR2, AIM2, AKAP6, AKAP9, AKR1B1, AKR1B10, AKR1B15, AKR1C1, AKR1C2, AKR1C3, ALDH1A1, ALDH3B2, ALDOC, ALPK3, AMOT, AMPD3, ANKFY1, ANKRD26, ANKRD35, ANKRD36, ANKRD36B, ANKRD36C, APAF1, APOBEC3F, APOL1, APOL2, APOL3, APOL6, AR, ARFGEF3, ARHGAP23, ARHGAP32, ARHGEF10L, ARHGEF38, ARHGEF9, ARRDC3, ART3, ASB2, ASS1, ATOSA, ATP10A, ATP10B, ATP10D, ATP7A, AUTS2, AVIL, AWAT2, AXIN2, AZGP1, B3GALT5, B3GNT3, BAHCC1, BATF2, BBOX1, BCL11B, BCL2L14, BCL3, BDH2, BHLHE41, BICRA, BIRC6, BMF, BMP3, BPIFA1, BPIFB1, BRCA2, BST2, BTBD8, BTC, BTN3A1, BTN3A2, BTN3A3, C11orf86, C1QTNF1, C1R, C1RL, C1S, C3, C3orf62, C4A, C4B, C4orf33, C5, C6orf58, CA9, CACNA1G, CADPS2, CAMK1D, CARD16, CASP1, CASP10, CASP14, CATSPER2, CATSPERB, CCDC194, CCL2, CCL20, CCL22, CCL3, CCL5, CCL8, CCNE2, CD34, CD74, CEACAM1, CEACAM5, CEACAM6, CEP295, CEP350, CETP, CFAP44, CFB, CFH, CFI, CGNL1, CHD5, CHD6, CHD7, CHI3L1, CHI3L2, CIITA, CILK1, CITED4, CKAP4, CKMT1B, CLCA2, CLEC2D, CLEC7A, CMBL, CMPK2, CNR1, COL4A1, CORO2A, COXFA4L3, CP, CPAMD8, CPB1, CPD, CPXM1, CRYBG3, CSF1, CSF3, CSTA, CTSS, CXCL10, CXCL11, CXCL17, CXCL5, CXCL9, CXXC5, CYBRD1, CYP24A1, CYP26A1, CYP26B1, CYP2B6, CYP2F1, CYP39A1, CYP3A5, CYP4B1, CYP4F11, CYP4F12, CYP4F3, DCHS2, DDIT4, DDX60, DDX60L, DEFB4A, DENND11, DENND2B, DENND2D, DENND4C, DEPP1, DGKH, DHRS9, DHX58, DMBT1, DMXL2, DNAJC3, DNER, DNM1, DOC2A, DOCK8, DOP1A, DPP4, DPYD, DRAM1, DST, DTX3L, DYNC2H1, EBF4, EBI3, EDARADD, EEIG1, EGF, EGLN3, EIF2AK2, EML5, ENPP5, ENTPD3, ENTPD7, EPB41L4A, EPDR1, EPG5, EPHB3, ERAP1, ERAP2, ERV3-1, ESD, ESR1, ETV7, EXOC3L4, FAM131B, FAM13A, FAM222B, FAM43A, FAM9C, FAT2, FBLIM1, FBLN5, FBXO32, FCGBP, FCRL2, FER1L6, FHDC1, FLRT3, FOXF1, FOXO6, FUT4, FXYD3, FYB1, GABBR2, GABRE, GAREM1, GAS2L2, GASK1B, GBP1, GBP2, GBP3, GBP4, GBP5, GCLC, GCLM, GCNT1, GFPT2, GGT1, GIMAP2, GLDN, GLRX, GMPR, GNA15, GNAO1, GPC4, GPNMB, GPR137C, GPX2, GRIK3, GRM4, GSTA4, GXYLT2, H4C16, HAPLN3, HAS3, HCAR1, HCAR2, HCAR3, HECTD4, HELZ2, HEPHL1, HERC1, HERC5, HERC6, HIPK2, HLA-DMA, HLA-DRA, HLA-F, HPGD, HSD17B4, HSH2D, HSPG2, HUWE1, HYAL4, HYCC2, ICA1L, ICOSLG, ID1, IDH1, IDO1, IFI16, IFI27, IFI35, IFI44, IFI44L, IFI6, IFIH1, IFIT1, IFIT2, IFIT3, IFIT5, IFITM1, IFITM3, IFNGR2, IFNLR1, IFT172, IKZF2, IL17C, IL19, IL1B, IL36G, IL4I1, INPP1, INSR, IQGAP2, IRAK2, IRF2, IRF7, IRF8, IRF9, ISG15, ISG20, ITGAL, ITGB6, ITPR2, JAK2, JMY, KCNK10, KCNK3, KDM7A, KIAA1217, KLF9, KLHDC7A, KLHDC7B, KLHL38, KMO, KMT2C, KMT2D, KMT2E, KRT6B, KSR1, KY, KYNU, LAMP3, LAP3, LBP, LGALS3BP, LGALS8, LGALS9, LIFR, LIPA, LIPE, LMAN1, LMO2, LNPEP, LPAR3, LRG1, LRIG3, LRRC55, LRRN1, LXN, MAF, MAN1A1, MANSC1, MAP2, MAP3K5, MAPK8IP2, MARF1, MCC, MCF2L2, MDGA1, MDK, MEFV, MEIS2, MGAT4A, MGP, MIA2, MILR1, MLKL, MMP1, MMP13, MMP7, MOB3C, MOV10, MR1, MRGPRX3, MTHFR, MUC1, MUC15, MUC16, MUC20, MX2, MXRA5, MYCBP2, MYLIP, MYO18A, MYO5C, N4BP1, NAPB, NCF4, NCOA2, NDRG1, NECAB1, NEXN, NHLRC3, NIBAN1, NLRC5, NOD2, NOL4L, NOS2, NOS3, NR6A1, NRG2, NRN1, NRP2, NUCB2, NUP210, OAS1, OAS2, OAS3, OASL, OLFM1, OLFM4, OLFML2A, ONECUT2, OR2I1, PADI1, PADI2, PAEP, PALM2AKAP2, PALMD, PANX2, PARP10, PARP12, PARP14, PARP4, PARP8, PARP9, PASK, PATL2, PCED1B, PCMTD1, PCSK6, PDE4B, PDE7A, PDZD2, PECAM1, PER2, PFKFB4, PGD, PGLYRP4, PHF11, PI3, PIGR, PIGZ, PIK3AP1, PIK3R1, PIK3R3, PIKFYVE, PIP, PIP5K1B, PIR, PIWIL4, PKDCC, PLA2G4A, PLAAT2, PLAAT4, PLAT, PLB1, PLD1, PLEKHA4, PLEKHH1, PLEKHS1, PLPP3, PLSCR1, PML, PNPT1, PPARGC1B, PPFIA4, PPM1K, PRICKLE2, PRLR, PROM1, PRR15, PSMA6, PSMB10, PSMB8, PSMB9, PSME2, PSTPIP2, PTGS2, PUS10, RALGAPA2, RAPGEF3, RAPGEF5, RAPH1, RARRES1, RASGRP3, RASL11A, RASSF6, RBM43, REC8, REL, RESF1, RET, RGL1, RGS3, RHBDL3, RHCG, RIGI, RIPOR2, RIT1, RNASE1, RNASEL, RNF152, RNF213, RNF24, RNFT1, RPGRIP1, RPH3AL, RPS6KA2, RPS6KA3, RSAD2, RTP4, S100A12, S100A3, S100A7, S100A7A, S100A8, S100A9, S1PR5, SAA2, SACK1A, SACK1B, SAMD9, SAMD9L, SAMHD1, SASH1, SCARA3, SCARB2, SCD, SCNN1A, SCPEP1, SDCBP, SDCBP2, SEC24D, SECTM1, SEL1L3, SELENBP1, SELL, SEMA3C, SEMA4B, SERPINA3, SERPINA5, SERPINB13, SERPINB3, SERPINB4, SERPINB7, SERPINE2, SERPING1, SETD1B, SETX, SH3BP2, SHFL, SHROOM2, SIDT1, SLC11A2, SLC15A3, SLC16A14, SLC25A28, SLC28A3, SLC39A8, SLC43A2, SLC4A11, SLC6A14, SLC7A11, SLFN11, SLFN5, SMAD6, SMCHD1, SMN1, SMPX, SMTNL1, SNED1, SNN, SOD2, SORBS1, SOX18, SOX2, SP100, SP110, SPEN, SPP1, SPRR1A, SPRR1B, SPRR2A, SPRR2D, SPRR2E, SPRY1, SPRY3, SPTBN5, SPTSSA, SQOR, SRCIN1, SRD5A3, SREBF1, STARD4, STAT1, STAT2, STAT4, STAT5A, STC1, STEAP1, STOM, STRA6, STS, SULT1A1, SULT1A2, SYNE2, SYNJ1, SYNPO2, SYT12, SYTL3, TAP1, TAPBP, TAPBPL, TBX3, TC2N, TCAF2, TCN1, TDRD7, TENT5A, TET1, TET2, TFAP2B, THSD1, TJP3, TLR2, TLR3, TM4SF18, TMC4, TMC5, TMEM140, TMEM144, TMEM171, TMEM229B, TMEM62, TMEM74B, TMEM8B, TMEM92, TMOD1, TMPRSS2, TMPRSS4, TNC, TNFAIP6, TNFRSF11A, TNFSF10, TNFSF13, TNIP3, TNS1, TP73, TRANK1, TREML4, TRERF1, TRIB2, TRIL, TRIM14, TRIM21, TRIM22, TRIM31, TRIM36, TRIM38, TRIM5, TRIM56, TRIM69, TRPA1, TRPS1, TSPAN12, TTC39B, TTLL4, TWIST2, UBA7, UBE2L6, UGT1A1, UGT1A10, UGT1A7, UNC5B, USP18, VAV3, VLDLR, VNN2, VPS13A, VPS13C, VPS13D, WARS1, WDR72, WNK2, WNT4, XAF1, XDH, XRN1, ZBP1, ZC3HAV1, ZCCHC2, ZDBF2, ZFHX2, ZFYVE26, ZMIZ1, ZNF100, ZNF107, ZNF117, ZNF138, ZNF22, ZNF385A, ZNF440, ZNF467, ZNF469, ZNF503, ZNF516, ZNF618, ZNF680, ZNF736, ZNF792, ZNF827, ZNFX1

Column: ADVS-12-2409883-s005.xls-sheet1-Unnamed_2
Genes (141): A2M, ACO2, ACTB, ACTN4, ACTR1A, AHCY, AIMP2, ALDH18A1, AMOT, ANXA2, ARPC4, BLVRA, C1QBP, C3, CAPRIN1, CAPZA1, CAPZB, CCT6A, CCT7, CDIPT, CDK4, CFL1, COLGALT1, COPA, COPB1, COPG2, CTBP1, CUL2, DBN1, DDX39A, DDX6, DEAF1, DLAT, DRG1, DSC1, EEF1E1, EIF3A, EIF3E, EIF3F, EIF3G, EIF5A2, ENO1, ERLIN1, ESRP1, ETFA, F2, FARSA, FBH1, FXR1, G3BP1, G3BP2, GART, GFPT2, GNAS, GOLGA7B, GOT2, GPR152, GSTP1, HADHA, HAT1, HDAC7, IDH2, IGF2BP3, IMMT, IRS4, KARS1, LANCL1, LBR, MATR3, MCPH1, MRPS27, MTIF3, NPM1, NUDT21, PABPN1, PARP1, PCBP1, PDE4DIP, PDIA3, PLS3, PPM1B, PRDX2, PRRC2B, PSMB2, PSMD1, PSMD14, PSMD3, PSMD6, PSPC1, PTBP1, PTGES3, PYGB, RAB10, RARS1, RBM39, RPL13, RPL18A, RPL23, RPL23A, RPL30, RPL5, RPN1, RPS10, RPS19, RPS24, RPS5, RSL1D1, RUVBL2, S100A8, SAR1A, SERPINC1, SF3B1, SF3B3, SFPQ, SLC1A5, SLC25A1, SLC25A3, SLC3A2, SMARCA5, SSB, SSRP1, STON2, SYMPK, TAF15, TCP1, TMEM42, TRA2A, TRIM21, TRIM28, TRIP12, TSLIG1, TSR1, TUFM, USP10, VPS35, WWC1, XPNPEP3, XPO1, YWHAQ, YWHAZ, ZDHHC15

Column: ADVS-12-2409883-s008.xls-Sheet1-Unnamed_2
Genes (37): ACTB, ACTN1, AMOT, CCT8, CDC5L, FLNA, FMR1, G3BP1, HNRNPC, HSPA9, ILF2, INA, LATS1, LIMA1, LMNA, MYH9, NF2, NONO, NOP56, NT5E, NUMA1, NXF1, PARP1, PNO1, RBM14, RIF1, RPF1, SON, TOP2A, TRIP12, UTP14A, VIM, WWC1, YWHAE, YWHAG, YWHAQ, ZDHHC15

Column: ADVS-12-2409883-s002.xls-Sheet1-Unnamed_2
Genes (87): A2ML1, ACAT2, ALAD, ALDH9A1, ALDOA, ALOX12B, APEH, ARHGEF2, ASAH1, BKGD, BLMH, CALML5, CAPN1, CASP14, CAT, CCT4, CDA, CDSN, COL12A1, CORO1C, CPA4, CTSA, CTSC, CTSD, DCD, DCXR, DMKN, DNAJC10, DSC3, ECM1, EGFR, EIF2S1, FLG, GDA, GDI2, GDPD3, GGH, GOLGA2, GSS, HAL, HARS1, IDE, KLK7, KPLCE, LYZ, NAGK, NCCRP1, PCYOX1, PEBP1, PGLYRP2, PIP, PKP1, PNP, POF1B, PPM1B, PRMT1, PSMA3, PSMA6, PSMA7, PSMB1, PSMB2, PSMB3, PSMB4, PSMB5, S100A9, SBSN, SDR9C7, SERPINA12, SERPINB3, SERPINB7, SERPINB8, SLC25A6, SNAP25, SNRPD3, TGM3, TGM5, THBS3, TOLLIP, TP53, TP53BP1, TPP1, TUBB4A, UBE2M, UQCRC2, VCL, VPS26A, WWC1
